Gene lists read by software from the paper's tables and supplementary files (Rummagene). Names were converted to human gene symbols, whatever the organism studied; row order is not kept.

Genes (948): ADARB2, IVL, PKHD1L1, WDR4, SELPLG, EFCAB7, JMJD4, KIF17, ZZEF1, ERBB2, DYNC1I1, XPO6, RFPL2, RPL36AL, ASPM, POTEG, PHGDH, KIAA0232, ATF5, ROBO3, VPS13A, TM9SF4, DAND5, COX18, RBPJL, CNOT10, GPR45, UTP11, EGF, ZNF514, P4HA1, DNAJB5, DGKE, SNTB2, CCDC102A, LRRC38, INPP5K, ATP9B, BRD1, PIGN, MAST2, APOBEC3F, JMY, EMID1, TARS3, NAPEPLD, FUT6, SLC25A12, TOR3A, SSH1, KLHL38, STAT1, PGM3, APBA1, BRSK1, HECTD3, UCHL1, PRSS55, LIX1L, PWWP2A, CYS1, NTSR2, RAD51AP2, AKAP13, GSR, OR2L3, PKNOX2, HRNR, NBPF10, TYSND1, OR10G2, SETDB1, NCOA5, LOXL1, CDC42BPG, ACAA1, PCNX1, PROB1, LYST, VWA3A, BAMBI, VPS13D, SMYD1, OGG1, PGK2, LRCH4, PTPRT, MASP1, ADRB2, HYDIN, EFS, CAPN2, CAMTA2, CACNA1B, UNC79, LACTB, STK36, GSX2, ITSN2, ZNF202, RGMB, CIC, GALNT2, ECE2, ABHD1, UTP18, NAV2, TNRC6A, ACOT4, HOMER2, SHROOM4, AMHR2, GABRB3, ITIH1, GORASP1, TSKS, DERL2, PRMT7, ROS1, IGF2R, PIK3CD, FPGS, FNDC7, AMDHD1, TCOF1, VAX2, FLVCR2, NHERF2, SLC12A9, SLC60A1, CDC14A, GRAMD2B, SMR3A, DDX10, GRAP2, TTC22, TMEM45B, STEAP1B, MYO5B, ZNF346, TBX1, DUOX1, ZYG11A, LYRM4, GPR158, SMYD3, SCP2, PPP1R14C, KCNK17, GPRIN2, CEACAM21, SYNC, ANKRD36, SHISA8, TSC22D4, CCL19, MARF1, VPS41, DSP, DENND2B, UPF3A, SRCAP, GHR, CARD11, SLC26A8, TCF20, OR2T33, SCAF1, ADAR, KIR3DL3, FRG2B, CCNT1, ATP5PO, TBX4, PRR11, ASGR2, EXTL3, SLC25A10, SLC27A2, TXNDC11, ZNF837, POTEF, ETNK2, KIF16B, BCL9L, GIGYF2, EPHB2, RFWD3, BRD8, SIRT5, CYTH2, AMH, POLE4, KBTBD13, FAM86B2, ALAS1, PRAMEF17, YLPM1, KCNQ1, ENPEP, NACAD, PLPPR2, KCNJ16, DND1, SEL1L3, ZC3H11A, CITED4, TET1, SRRM2, DMXL1, NUTM2F, SPTBN1, AKAP11, PBXIP1, KDM6B, PHYHIPL, FZD2, QNG1, ANO6, HS6ST1, ATP6V0E2, ANKRD36B, DNAH9, RP1L1, HERC3, SLX4, ZAR1, GRK7, METTL2A, DOCK2, TMCO4, DYNC2I2, TDRP, CLEC18C, TMEM238, SPIRE2, PPP6R3, SOWAHA, HNRNPH1, GRIN3B, STAT2, BBS9, PUS3, ATPAF1, IDH3B, PRICKLE2, SERPINB6, IPO5, TIGD4, OR2T8, TMPRSS5, PDE4DIP, FLT4, ZNF469, FANCD2, HTR4, ADCY3, ADGRA2, ACOX3, HSD11B2, FLNC, KLHL29, APPBP2, SYT15, ADGRG5, BCLAF1, AR, PALLD, TAF9, SAPCD2, BCOR, ANO8, TCHH, STK35, PPP1R1A, PLBD2, ARID5A, PLIN4, MACF1, RBMXL2, FGF21, PIM1, RREB1, GPR87, TRMT6, SERINC4, POLM, PTPN4, VASH2, SCN5A, AQP3, TRPM5, P3H1, PDHX, SPATA25, SCN1B, PPP1R12C, GPR84, CCDC87, USP42, STKLD1, HHATL, OR13C3, NSUN4, APOL6, TM2D3, FLT3, SFRP5, HS3ST3B1, PPM1B, TSPAN17, BAG3, STARD9, PGD, CIDEB, SLC45A3, GABRB2, ZFP37, ANGEL2, LATS2, EIF4G3, CD5, HAVCR2, CDX1, ARRDC5, SULT6B1, ZNF438, CYP4F2, KDM5D, RRP1B, AIP, PHRF1, ANKRD34A, NFATC2, ZNF814, KIF7, TNRC18, ZBTB32, LRRC4B, OXTR, BTNL8, SRP72, CNN2, NES, KCNT2, CDCA2, IGF2BP2, AUTS2, SMURF1, SEMA6A, HIF1A, AMOTL1, PRDM16, B3GAT3, CFAP184, ZNF549, AQP1, STAP2, IGFN1, RNF213, ATP10B, MAP2K4, MRI1, TRABD2B, KLRC2, JAKMIP1, IQSEC3, TRPA1, MUC4, HSPA4L, FER, XBP1, GGTLC2, CCDC97, FOXD2, ZNF227, CNTNAP3, ECM2, PPP1R15A, GPRC6A, PDE1C, ITIH6, SORL1, AKAP5, TPSD1, SLC38A4, LIN54, GGT6, OR5B12, PNPT1, EPN1, ZNF257, AUP1, IRF5, ADAM22, TRIOBP, TRNP1, PPP2R3A, SOX7, CYP26C1, STAU2, TRRAP, CDC27, PTPRS, IGFBP3, TGFB1, GP2, PLEKHM3, ARHGEF12, C1RL, C7orf25, LCP2, MYOF, TACC2, ZNF512B, IRS4, KRT10, AAK1, B3GNT3, PRAMEF11, MAP7, CCNP, NCKAP1L, ABTB3, LURAP1L, RORA, RASSF2, VWC2L, CCDC13, ADAMTS14, RSPH6A, CNOT9, MYLK, IFNA13, TMTC3, SHANK1, SIGLEC15, KHDC3L, ATP6AP1, SPAG8, SLC50A1, WDR47, TDRD9, IDUA, SBF1, FLNB, GLUL, DPH5, ACOT7, NOMO1, APIP, LAMA3, TMEM25, GSDMB, SMG8, TTC28, ZNF414, ADAMTS17, CYP4F3, RNF130, COL4A1, SCARF2, TPRX1, CYP4V2, PLXNB1, HES6, FGFBP3, DLL4, NOP53, GALNT11, SLC38A2, SPTA1, MAD1L1, ZAR1L, TEC, ODF2, TMEM245, RPE65, CREB3L2, TKFC, ATOH8, KCNH5, ARHGEF40, CHD8, FCGBP, PLEKHA6, FAM185A, SUSD6, PPP1R13B, EPB41L5, CCDC157, NEDD1, LRTOMT, RIMS3, APLP1, NUP214, KIF1B, OR2AG2, ZEB2, SHD, SYNPO, ANKK1, PGR, BEST2, TNNT1, TOP6BL, ATG2A, RNF10, AK7, CEACAM8, DNAH14, TCP1, OR10Q1, PHF2, ARHGAP25, NUP62, TMC7, SIRPB1, FLNA, CRB2, ESPNL, TET2, LAMC2, FGGY, MGME1, PLD1, HMCN1, GPR108, TRAF4, ZNF208, RARA, UPK2, TRPC4AP, KIF3C, MPZL2, POM121L2, GPR149, CPNE2, COL4A3, TTC39B, DDX17, ERAP1, ZDHHC12, CDH9, PTPRN, MX1, PGM1, TRIM49C, TAF2, FBLN5, ANKRD24, SHB, LRP4, MYO18A, OR2T27, LRFN1, L3MBTL1, CCDC42, FAM114A2, NOL4, ERO1B, MAST1, ZDHHC21, KLHDC7B, ARHGAP44, C4BPA, L2HGDH, ZP2, CHST15, NELFB, DISP3, WNK1, NCAPG2, FBRSL1, BHLHE41, KLF2, OGFOD2, PITRM1, ZNF8, C8orf74, SLC25A14, CCNL2, PLEKHG3, NUP210L, MAML3, LRRFIP1, MMP13, TTC9, FCRLB, EPHB6, SPATA32, CXCR4, CCDC137, FOXJ2, DNAH2, NOTO, ZC3H14, TRIM7, MYDGF, YBX2, FLG, IFITM2, TMPRSS11B, SEC61A1, TRIM58, CROCC, PHKA2, NLRC3, TMPRSS4, HK1, TNIK, PSG5, OR9Q1, CLK3, RPL28, ENPP7, TMEM221, CELSR1, WDR86, KCNJ11, ARL13A, MSMP, SAMD11, ACHE, SIGLEC11, MADD, GC, EIF3B, RPLP2, FBN3, CCDC39, MEGF8, SLC5A1, GRM6, SLC35E2B, OVCH1, GGN, ERGIC1, NSUN7, RANBP6, PLEKHG2, RGS9, NEURL4, WDR82, ZFYVE19, H1-8, SARM1, KISS1R, LRFN4, KIN, EPPK1, GPR88, NPTXR, MUTYH, FREM2, KIAA1210, KIF2B, RBM23, MBD3L3, LILRA1, ARL6IP4, POTEC, CLCN1, ZP3, ENTHD1, ZC3H7B, BRSK2, TPR, EN2, IER5, ACSM2A, PTPRCAP, PBRM1, SACK1D, OSBPL9, UBXN4, SAC3D1, SERPINA3, NUP205, PLA2G2F, VCP, LRRC32, JAKMIP2, PCDHGA3, HACD1, RGS14, NEMP2, GFY, INAVA, NUDT13, GOLGA2, KDM5B, PYGM, SUPT20H, COA6, IRX3, RIOK2, EPHA3, CLK2, CALHM6, TMEM185B, NSMAF, HHIPL1, MINK1, NSUN6, GJA3, TPSB2, GSC, ZHX2, SYNRG, FNIP1, ASXL1, MUC12, WDR64, CRYM, NANOS2, RBFOX2, IQSEC1, FHAD1, RIT1, SLC25A25, MAGEC1, CACHD1, ZFAT, ANKRD9, CDCP1, DEGS2, SCAP, DEPDC5, CHDH, DHRS2, TAF5, RASSF1, ABCC3, ARHGEF15, DNAH8, ASB13, RANGRF, SBK2, GLTPD2, CARMIL1, PECAM1, IK, GRSF1, EVC2, EPHA6, SALL4, PLEKHH3, TMEM158, CFHR3, GALNT9, KIF26B, FBXW8, ZIC4, ERI1, RBBP8, MUC6, USP4, PSG3, BMS1, HOXA4, PANK2, C17orf58, RHBDD3, TSPYL6, ATXN7L3, ARRDC4, DOCK10, NYX, UBE3B, RRAGD, GLYAT, TCTN2, TPTE, RIC8B, OR2T2, APBB2, CASR, OSBPL5, VWC2, COL28A1, LDHD, GJC1, INSR, CCDC134, NPFFR1, MAN2C1, FLVCR1, DSCAML1, C10orf67, ACER1, RBM47, CHRNA7, GLIS3, FCHSD2, CTNNA1, NFYC, LMNA, MAP1B, MUC16, SUSD2, OCA2, CACNA1I, ZNF793, ARHGAP30, ZKSCAN1, NOL9, ATL2, TULP3, CRPPA, KRT6B, PLCH2, UBR4, SCYL1, SNAP91, MYO5A, KLRG2, PREX1, MLLT6, CCDC85A, B4GALNT2, EFEMP2, C19orf25, STPG2, ADAMTS8, WFDC1, CYP11B1, FAM184B, RASGRP1, USP32, IL32, UVRAG, EEF1A1, LPA, JCAD, ECD, SCCPDH, ISCU, TMCC3, NBEAL1, SLC35D1, TRIM43, SPRED3, HSPG2, TAS2R43, KRT1, SLTM, LMNB2, CD320, SGCA, LENG9, ADAMTS7, PECR, ASAP2, DNAH12, TACR2, GMIP, CXCL3, ZFYVE27, TMEM52B, PCDHB6, CRCP, RRN3, NOTCH2, PRR15, ABCD1, PRRT4, ZNF280B, IFT52, STAB1, SPHKAP, POTEH, PDF, PCMTD1, PROSER1, NELL1, HES4, ANGPTL6, MAP6, AKT2, TRIM66, TMCC2, BNIP2, ATG3, GALNT6, STOX2, MYL1, STRN, USP46, SORD, UCP3, ZDHHC11, VN1R4, ZNF541, MEDAG, C2CD3, HS3ST4, NPW, SPMIP7, EPOP, SYT13, PTCH2, NFIA, SLC5A12, PEAK1, PELP1, ENOSF1, SRRM1, PCDHAC2, GPR150, ACAP1, GINS3, AQP7, ABCB9, STIL, MMP2, HEMGN, SH2D4B, OTULIN, FEZ2, BRCA2, KIAA1217, AHNAK, HES3, CCDC185, C1QL2, XPC, ZSCAN25, TSR1, LONRF2, TMEM71, ZNF570, SPEN, IPO9, DMRT2, TRAPPC10, SULF1, UBE2E3, PTPRO, NUP133, OR5M9, KBTBD11, PDE4C, CNDP1, YIPF7, BBS2, SIL1, ERICH6B
Column: 13742_2015_68_MOESM14_ESM.xlsx-genelist-Table_S8_Genes_Annotation_of_All_the_Discordant_SNVs_in_the_Deep-sequenced_Single_Cells_Amplified_by_MDA-2

Genes (404): HHIPL1, NOMO1, RCCD1, PCDHB10, PNKP, AMH, FOXO1, FRG2B, RPS6KA4, RAPGEF3, ADAM22, PALLD, TPTE, SHISA8, HLA-B, KLRG2, BTF3, ZC3H3, FAM181B, RNF175, BTG1, TUSC1, RBMX, LACTB, SIGMAR1, PPL, CROCC, LRRC4B, NOP53, MAST3, ZNF408, CCDC102A, HMCN1, SOWAHA, GDF15, ADAMTS14, ISCU, TMC4, GRPEL2, ERICH6B, GOLGA8A, PSG3, TBCCD1, FOXD2, TBX1, YBX2, VWC2, SH3RF3, VWA1, EIF3B, ADGRA2, FLG, SLC27A5, PLEKHH3, LILRA1, PRR21, LRRN4, CALHM6, HS3ST4, FAM174B, SFRP5, NUP133, DYNC2I2, PCLO, ATF5, ZNF414, KLHDC7B, LKAAEAR1, INAFM1, LURAP1L, CACNA1I, GOLGA6L10, ARL6IP4, ROBO3, MMP21, NPAS1, SLC39A5, APIP, JMY, CTSA, LRFN1, USP5, ATP6AP1, VCL, SP5, SYT9, PPM1M, CRCP, MOV10L1, SPN, ARMCX2, PROB1, CELA1, CDCP1, SAC3D1, KRT1, MUC4, LRFN4, KBTBD13, ERMAP, METTL2A, KCNK17, FOXH1, FAM110C, C10orf71, PDF, NRDE2, LOXL1, TMCC3, GLI3, POTEJ, LINGO3, FGFRL1, VMAC, PI4K2B, HLX, TACR2, RO60, RBFOX2, ATP9B, RALY, FAM47A, LENG9, BMP8A, MAN2B2, FRG1, ARHGEF40, TBX4, ZNF787, NTSR2, C7orf25, PRB2, TTC9, LLGL1, TOR3A, HACD1, MAP6, EPOP, NOL9, WNT5B, ALX4, GLTPD2, CDX1, TRIM9, CXCL3, GRSF1, ZNF705A, ZNF814, OBSL1, SPDYE6, KRT10, NF1, DNHD1, SAMD11, PTPRT, ITPKB, SACK1D, TTC34, ZNF598, FEZ2, GJA3, MESP1, ALPK3, POTEH, ENOSF1, TTLL10, GNAS, POTEC, TRAPPC5, XBP1, ARRDC4, XPC, TTC22, BHLHE41, TNRC18, CATSPERG, RPL14, SARM1, FAM86B1, KRTAP5-5, VGLL4, USP4, SLC16A2, OPRD1, CCDC9, PPFIA3, PPIAL4G, UPF3A, OR2M2, BCLAF1, MUC6, TPM1, NUDT19, TAF5, GAL3ST2, RILP, SHANK1, SYT15, NOTO, KISS1R, HES4, C15orf40, AGRN, CCDC177, NSMAF, ASB16, CCDC85A, MESP2, NFASC, COL4A1, KCNK4, PDHX, PAWR, ZDHHC11, HECTD2, MUC12, GAGE12J, INAVA, TRIM58, RASSF1, APOBEC3F, TMEM221, PRSS36, APEH, SALL3, ZNF837, CCDC185, FCGBP, ACOT4, LRIG1, GPR62, ANKRD36B, IRX3, ZPBP2, TENT5B, NES, SCARF2, CCNI2, ADA, NOA1, TBC1D4, AHNAK2, SMYD3, PAX7, OXTR, ANKLE1, TTBK1, ZNF541, ARHGEF5, ANKRD24, RND1, FIGNL2, FCGR3B, SYT13, SAPCD2, RRP1B, MAP2K3, GPR150, VWA5B2, OR4K1, SPATA31F1, BNIP2, ZAR1L, CHDH, OR2T2, PLIN4, PRSS57, CHST12, GDF7, KIF7, NPTN, ADAMTS8, CAPN2, POLR2A, PPP1R15A, MAGEC1, ESPNL, ARFGEF1, TPSD1, RGMB, TMEM245, SBK2, RAET1L, PRKX, GSX2, ZZEF1, LRTM3, SPPL2C, ECEL1, MEDAG, AMDHD1, TONSL, RBMXL2, GFPT2, SON, TRIM66, POLE4, L2HGDH, ZNF735, FAM120C, ALDOC, FNDC1, NOTCH2, TXNDC11, ATXN1, RREB1, WDR86, RNF212, FOXD4L5, CRPPA, POTEG, NPW, TGFB1, THEM4, LATS2, HECA, PCDHB6, FGF21, SHFL, AFG2B, ANKRD36, HOXA4, GGN, ANGPTL6, CACNA1B, KTI12, TM2D3, RIMBP3, TCF15, AGFG2, ZNF517, PIM1, IGFBP3, SLC27A2, TYSND1, PDLIM5, GLIS3, PDE1C, ATL2, HYDIN, SLC39A3, EXOC7, RITA1, ERI1, CDK5RAP2, ACSBG1, USP42, INSR, SCRT1, KNDC1, C10orf105, PWWP2A, TRIM7, GLB1, APBA1, GPRIN2, SH3GL1, CD79B, KRTAP9-6, ZNF316, SHB, SKA3, FLVCR1, ATPAF1, TPSAB1, GRIN3B, PSG5, CFTR, FCRLB, CD320, NKX1-2, DNAH1, GTF2E2, SQSTM1, MUC5B, OR2T34, LRP8, CA4, TARS3, MAB21L4, ACOT11, B4GALNT1, ZNF628, EN2, PDE4DIP, HES3, RNF213, PANK2, NEMP2, SLC35G4, OR4C3, GPR108, ZNF717, GPR88, C2CD4B, PPP1R14C, FUCA1, SCAF1, HS6ST1, FAM86B2, ABTB3, GIPC1, RTN2, OR2L3
Column: 13742_2015_68_MOESM14_ESM.xlsx-genelist-Unnamed_1

Genes (121): HNRNPCL2, NFASC, ARSF, ZNF208, CTAGE4, ZNF626, SLC25A5, LURAP1L, SLC27A2, TRNAU1AP, GPRIN2, INAVA, ANKRD36B, UBASH3A, NPW, NBPF10, OR4C3, TRIM14, CHST12, ZNF735, MAGEC1, ANKRD36, PRAMEF1, ASB16, OR13C2, HSD3B1, BCLAF1, OR2M2, FCGBP, ZAR1L, PPIAL4G, KMT2C, TNRC18, TMEM132B, SIGLEC11, VN1R4, TPSAB1, PARP4, HCAR3, SLC35G4, FMR1, RBMXL1, PRB2, KCNE5, ATXN1, PPP1R15A, POTEH, TUSC1, ROBO3, FCGR3B, NOTO, PCDHB10, CRCP, GOLGA8A, SLC16A2, ARAP3, TPTE, KRT1, OR2T34, ZDHHC11, FLG, NPIPA1, HYDIN, MUC4, OR2L3, ZNF814, POTEJ, AQP7, TCHH, ERICH6B, MUC6, ZP3, CROCC, GPR108, C15orf40, MPDZ, TBX4, METTL2A, PDHX, THEM4, ARHGEF5, AFF1, TPSD1, CACNA1B, ZNF717, NUTM2F, SPATA31F1, SKA3, MUC12, IL1R1, SLIRP, MCM8, TRIM66, USP42, IGFN1, MAP2K3, SYT15, GAGE12J, PRAMEF10, NOMO1, ALX4, XPC, PDE4DIP, OR2T8, OR4K1, TRIM49C, TTC34, GIGYF2, PSG5, SON, RBMX, FCRLB, FDFT1, CALHM6, KRTAP9-6, TBC1D4, FAM86B1, OR1E2, TTBK1, HMCN1, CHDH
Column: 13742_2015_68_MOESM14_ESM.xlsx-genelist-Unnamed_2

Paper: PMC4527218
